Paper: PMC5075176
Source: Rummagene, which extracts columns of genes from supplementary tables. Genes are given as human symbols even where the study used another organism, and not in the table's order.

Column: 12931_2016_Article_455.nxml--Gene_symbol
Caption: nm and cDNA synthesized using iScript Reverse Transcription kit (Bio-Rad). Levels of mRNAs and **1**  TaqMan gene expression IDs for genes quantified by real time quantitative RT-PCRIL-1βIL-6IL-8ICAM-1CCL2TLR4PTGS2F2R (PAR-1)F2RL1 (PAR-2)MMP-1MMP-3MMP-9MMP-1318 S
Genes (8): IL6 MMP9 ICAM1 TLR4 PTGS2 MMP3 MMP13 CCL2
